Paper: PMC7181654
Gene lists read by software from the paper's tables and supplementary files (Rummagene). Names were converted to human gene symbols, whatever the organism studied; row order is not kept.

Column: 41420_2020_263_MOESM12_ESM.xls-TF_pulldown_csv-Fragment_S3
Caption: other biotypes showed any clustering by t-SNE at different days of differentiation (Supplementary Figs. **S2**)  Supplementary S2
Genes (42): CTCF, ATF2, E2F4, MAZ, BCLAF1, MYC, BCL3, STAT3, SMARCC2, ZNF143, MXI1, SMARCC1, TFAP2A, GTF2F1, SIN3A, E2F6, YY1, FOXA1, POLR2A, RFX5, RAD21, ATF3, E2F1, SMC3, RBBP5, RCOR1, STAT1, TCF7L2, SMARCB1, TFAP2C, EP300, BRCA1, POU2F2, PAX5, TBP, CEBPB, MAX, CHD2, JUND, FOXM1, ELK1, NFYB

Column: 41420_2020_263_MOESM12_ESM.xls-TF_pulldown_csv-Fragment_S11
Caption: other biotypes showed any clustering by t-SNE at different days of differentiation (Supplementary Figs. **S2**)  Supplementary S2
Genes (6): JUND, NFATC1, ATF2, TCF12, FOXM1, RELA
